Source: Rummagene, which extracts columns of genes from supplementary tables. Genes are given as human symbols even where the study used another organism, and not in the table's order.

Genes (6): ALOX5, BAX, CXCL12, CXCR4, GAPDH, VEGFA
Column: fphar-08-00895.nxml--Gene
Caption: Table **1**  Sequence of primers used in RT-qPCR analysisGAPDHBAXBCL-2VEGFASmac/ DIABLOCXCR4CXCL12ALOX5

Paper: PMC5736988
